Paper: PMC12721125 (part 77 of 164)
Source: Rummagene, which extracts columns of genes from supplementary tables. Genes are given as human symbols even where the study used another organism, and not in the table's order.

Column: peerj-13-20467-s006.xlsx-c5_go_v2023_2_Hs_symbols-Unnamed_216
Genes (784): FGF13, BACE2, PSD2, PSD, PTGES3, MSX1, TAF11L11, FES, EHD4, MICALL2, IL31RA, FPR1, GRIN2A, CATSPERD, LCE3D, DMRTB1, TLR1, HADHA, SLX4, SRR, KPNB1, SHH, NOCT, FRS2, PLPP1, RGS6, NPC2, FGF2, SPRY3, FBXO21, SLC1A5, PJVK, SELENOW, HDAC9, TSPAN32, PLIN5, NANOS1, CRB2, CFAP43, STAB2, NPPC, ZBTB12, NR1D1, NUB1, COMP, MVB12B, TGM2, SMAD2, ST3GAL1, SMARCC2, DDX3X, FBLN1, PIK3IP1, ERCC4, IL4I1, SNX24, KCNS2, CD84, DYDC2, CD99, MARVELD2, MACO1, DDRGK1, FUT7, KIF3B, PDZK1, DLG1, NT5C2, JAM2, SLC27A4, EIF2AK3, PTGIS, FOXL2, UBXN1, POLR3D, ELFN1, DNASE2, PSMG2, KIF5B, SLC66A2, EPHB6, SEC16B, RNF149, SETD3, TRPM4, ZC3H12A, CAV3, IL1RAP, RAG1, PABPN1, FGF18, CXCR5, PHYH, MALT1, F7, PCGF3, IRAG2, PTPN11, NOS1, CTNNB1, WFDC10A, EPGN, CHI3L1, MYLK2, LEP, KCNE2, MSTN, PRKACB, SOCS1, OSGEPL1, PIK3R1, HNRNPU, CXCR2, KMO, PADI2, TMSB15B, CERK, PDLIM5, NOX1, MT4, NKX6-1, IRX3, RNF168, TRIM33, SYT4, PRKAA2, TF, MAPKAPK2, HIP1R, NIN, GSN, SIRAL1, WASHC5, MICALL1, PPARGC1B, SLC9A1, PRDX2, SIPA1, SYT9, PSPH, MDM2, PRMT2, WHRN, PTK7, PAFAH1B1, RPA1, ELMOD2, IFI35, MSRA, TUBB4B, SEMA4G, TMOD4, CYP17A1, DYRK3, GMNN, SRC, SRF, KIF13A, OR2T33, MYOM2, UROS, PNN, LOC102724560, CYP1A1, CD24, KCNE3, SNCA, STC2, IL12A, CDK6, MAPK7, SDCBP, NR1H3, SEPTIN6, FBLL1, NDUFV1, INO80E, FARP1, WDR35, FOXF1, SYT3, CYP1B1, OR1I1, GPR27, SLC30A8, CCL2, RNASE6, HOGA1, MARF1, RASA1, NDUFC2-KCTD14, MEF2C, DCAF13, CATSPERT, OR4C46, TCF7L2, RANGRF, KIF4A, EFNB1, CHODL, FUT1, SLC12A3, OR2W1, RNF213, DRD2, APOA2, CCNE1, ICOS, IKBKB, DCXR, SGTB, HCN3, CEMIP2, CSK, PYCARD, STOML2, CHMP3, HLA-DRB1, CUL3, CTSZ, PICALM, TEK, CACNG3, NIPAL1, IFNG, C1QTNF12, EPHA2, CARD9, C17orf75, GATAD2B, IFI27, CHORDC1, TIGAR, DNM2, XIRP2, CELF3, JPH1, CD14, EMX2, PACS2, KIF20B, IL27, FOXJ2, LRP6, CDKN1B, HMGCS1, OR4F6, STAT5A, CARD8, LIMS2, HERC2, BBS2, CRACD, TMEM178A, CHMP7, CHP2, CCL8, RAB13, GFI1B, SLC4A5, RNF8, EGR1, NONO, GET3, STX1B, DTNBP1, PIK3R2, GHSR, CCR4, MEF2A, SMAD7, WNT7A, CEND1, KIR2DL4, PABPC1, CYP2C9, SMO, HRK, CDH13, CTHRC1, CLOCK, NBL1, CDK5RAP2, PIK3C2B, CEBPD, PRCP, UMOD, CHMP4B, NOX4, PAK2, FZD7, DLAT, IFFO1, RXFP3, CPB2, TNF, COL14A1, HDAC1, SLC6A8, DDX39B, SIRT2, TAF15, IFT20, PPP1R15B, HOXB7, KCNK18, RAB31, GP1BA, GPAT4, KEL, RNF112, DERL3, PPARA, TFDP3, COLEC10, SLC25A13, ARK2C, PARP9, PRKACA, MCTP1, RBP4, GPR183, CCNA1, KANSL2, SYNE2, TOP1, SLC9C1, GFI1, PPP3CB, PAN2, FZD9, RAPGEF6, PDGFB, INSRR, UBASH3B, SENP2, NFKBIZ, PLA2G10, C9orf72, SLITRK3, GRB10, ERN2, H4C6, TNFRSF12A, HSP90B1, TGFB1, PIPOX, NCOR2, H1-2, EHMT2, VAMP2, SLC38A5, NDST4, P2RX2, KCNB1, NLGN3, EPHA4, RDH10, PTEN, PTCH1, RABEPK, RABGGTA, HOMER2, FGF8, GH2, MT-ND3, KCND2, TRIM24, P3R3URF, SOX8, CORO2B, NAE1, TPI1, HFE, DZIP1, PRNP, SELENOI, EIF3J, CCNB3, TNFRSF14, HASPIN, FA2H, EID3, CASP10, IL1A, EDN3, N4BP2L2, PEX11B, NOM1, RNF31, IL23R, NLGN2, NUP107, PTGIR, PRKAR2A, VEGFA, IFT81, MUL1, MAVS, FZD8, F2RL3, EFCAB14, PMAIP1, SPTAN1, ENG, ATP13A5, SOX9, CERS6, LACRT, EXOSC6, COPS4, ZBED3, PDE11A, FARSB, ELOVL6, RPL22, CBLC, TSPY10, WNK1, MAN2A1, YAP1, ITGB1, EVPL, DOCK10, TMEM120A, PCDHGA11, KCNC2, UHRF1, LAYN, NDUFA10, NF1, PTPN22, TBC1D3H, MMP14, C5AR1, DEFB114, GATA1, CPSF4, RAB38, SDHAF3, IL13RA1, PLET1, RAB5C, FIGNL1, KCNC4, CCDC63, FLRT3, MAP2K3, CASP8, LMO1, INS, L1TD1, H3-3A, LRP5, MMP16, RXFP1, MAIP1, CBX1, DHCR24, PRKN, SCAPER, PMF1, STXBP2, DIAPH3, PDLIM1, LAMA2, MACROH2A1, LIPA, TATDN1, HMCN2, VAMP4, SLC51B, DGKZ, HRG, LAT, DOT1L, P2RX6, EIF4EBP2, MTF1, CCL16, RAB3D, MTMR4, DAZ2, IFNK, PDGFD, NOD2, TSSK3, YEATS4, PCSK1, KAT2A, CHRNB2, COL4A3, TRMT1L, IL15RA, NODAL, COL3A1, CRKL, SLC22A2, MAD2L2, IER3, DNAJA1, CD4, CLTCL1, MRPL15, CXCR1, ZDHHC2, CST7, UBE2K, LGALS3, KLF1, SH2D1B, DAPK3, PRKAR1A, DEFA1, TCF15, AVIL, CYP19A1, SRI, CXCL1, DRC1, CASTOR1, CACNG6, SELENOK, SMPD4, ZNF365, EEF1E1, CDKL1, SIRT3, HNF1B, IL15, SLC10A2, ITGB3, SLC17A3, DRAP1, TAF1L, SLC44A2, SCARB1, FOXP3, G6PD, FDXR, FANCM, CDK16, GRAP, DUSP3, PARK7, SLAIN1, CD2AP, CXCL12, SLC6A4, TMEM117, NDST1, SLFN14, PPARG, SOS1, GPT2, PLCL2, VSTM1, GRN, EMC6, KCNH8, CENPM, TEN1, CDK7, KIF13B, PABPC1L2B, CEACAM16, CNEP1R1, LAMTOR1, FLNA, WNT4, ITGAX, SCN5A, SMARCB1, TNFSF18, MARK1, DAAM2, COL18A1, PRPF19, CENPE, LMO4, CSF2RB, TRAF6, MAD2L1, RGCC, DMRT2, NHP2, FBXO9, PPP2R1A, WNK2, USH2A, DOC2A, TRPV6, SACK1D, TBL1X, SLC8A1, RSPO2, DVL1, KDM2B, EPHB2, SIRT6, OS9, SPRR4, CGA, SLC27A2, CEP85, DAG1, MMP25, EDN1, GTPBP1, CD3E, TLR4, MAPRE3, DMPK, LGALS9, HOXB5, IRF3, RAB8B, TTN, HR, VIPAS39, GPR78, CDKL3, GAS6, GOSR1, GLIPR1L1, CIMIP2B, SNX6, STAP1, GPR35, CORO1A, DDX53, EIF3G, OPRK1, CHST14, UCHL1, SYTL4, GATA2, LBP, NCOA2, CDIP1, KCTD2, LRP8, SAR1B, TRPM2, PICK1, SOX11, CKAP2, CCL25, GABRG1, GPHRB, TMEM175, CX3CL1, FTO, HMGB2, GFER, RPS29, LARP1B, RNASEK, PPFIA3, FZD5, RAP1GAP2, CYBB, TNFAIP3, GIGYF2, EPHB4, PPP1R1C, TBC1D3, SLC39A12, EME2, HMGA1, OC90, NLRP10, RASGRP1, MTHFR, LACC1, LDLRAP1, TRAK1, DHRS7C, SLC15A4, RUBCN, TAF9, DKK1, CHRNA1, ZRANB3, KMT2E, PCID2, CNTNAP2, LTAP1, KLHDC8B, TNFSF14, CA2, PRKCA, F11, PHF23, WASL, SRSF10, CSF1, ING3, SMAD4, CNOT2, LILRB4, GCG, FZD4, DCAF1, NEURL1, GJA1, ITPR3, GNA13, UBOX5, BAG3, NEUROD4, IL1B, PSRC1, IL2RG, BNIP3L, PER3, PARD3, WNK4, CERKL, KCNQ4, VTN, BRMS1, HSPD1, SOX15, WT1, DMAC2L, IL12RB1, FBXO7, CNOT7, INO80D, HAPLN1, TAGAP, FLT1, SOD2, PBX1, DENND3, TRIP11, DLC1, MED16, LIMD2, JMJD4, CDK17, DLG4, SLC1A1, GFRAL, DIAPH1, SLC12A2, IGF1R, IL4, MEFV, GLRA1, EFNB3, CLDN7, HIF1A, CCL21, FURIN, CSNK1A1, EVI2B, COL4A6, CYP2A7, FEZF2, KLF4, RAD51B, TAFA4, PRKCZ, CCN6, ERBB4, PIGL, KIT, HDAC3, SEC31A, VAC14, GATA6, H4C13, H3C6, CTNS, SNAI2, PRICKLE1, TIAM1, NEUROG1, SLC26A6, DENND1C, LSM14A, PTCH2

Column: peerj-13-20467-s006.xlsx-c5_go_v2023_2_Hs_symbols-Unnamed_217
Genes (784): CFAP44, NR2E1, EID3, KCNB2, RET, CPE, HOXB8, FBXW7, SERAC1, DLG5, EDNRA, TUSC3, CNPY3, RAB11A, EIF6, SHB, PDPK1, HLA-G, FBXL20, CYP26B1, POFUT3, SKI, CHMP4A, PIK3C3, HAPLN2, SESN1, STX3, GOLGA2, NECAB1, LTB4R2, PCDHGA12, PLA2G15, GATA2, CASP1, TUBG1, SLIRP, FKBP4, TMEM109, LGALS9, OR2T34, DRC8, SLC44A4, SRC, DRD3, REC8, PRKACG, IGF2, PSEN1, PDE12, VDR, TARDBP, CCL17, MAP10, CD40, H3-3B, GABBR1, GOSR2, TNFRSF1A, MFRP, HP1BP3, PCSK2, TNFRSF18, GCGR, BRSK2, PPP2R5B, FASTKD2, DLG1, KLF5, SLC6A9, DIAPH2, KDF1, PTPN23, EIF2S2, IL12RB2, MITD1, FABP5, MYO1B, LIMD1, DDX17, DYRK2, CYP2B6, ERBIN, XPO1, CPNE3, RPA2, SYTL5, ELMOD3, ITGB3, SLC16A1, IFT52, GJA10, H2AB1, FGF19, ST3GAL2, CDKN1A, FN1, IRF5, RPL29, RAD51C, CSF1R, TFAP2A, CEBPA, DVL1, TSPY1, CREB1, CNOT7, SLC5A3, SNX12, TGFBR2, NT5E, TDG, GGCT, WNK3, CSNK1D, DHX9, UBR5, ILRUN, STAT5B, ZBED1, IL1R1, PAN3, YTHDF3, EPHA1, IL13, SLC23A2, TMSB15C, SRI, MAPK8IP1, SAMSN1, PICK1, PACSIN2, NR4A3, STAC, KNL1, CDKL5, PAFAH1B1, GHR, CCN1, SLC9A7, MEIS1, TICRR, PRKAR1B, EPHA5, PDGFRA, IL1RAPL1, MUC1, HEYL, EPHA7, GBP5, MAGEA2, GALT, MAP2K5, FAM20A, IKBKE, CRLF1, MRPL16, OR1J1, TGFB2, DUSP1, FZD6, PIAS1, GSK3A, NUPR1, CCNE2, ESD, PEX11G, TAF2, C3, GP1BB, IRGM, ATP1A1, CHODL, CENATAC, GORAB, CYP2R1, PKD1, FBXL7, SIRT1, CPEB3, SLC27A5, IL4R, CXCR2, MAPKAPK3, WNT1, SEMA5A, SLC9A2, ECM1, TNFRSF19, TERT, EGFR, CCL21, TENT4B, TUNAR, SLC10A3, CUL4A, RACK1, TPBG, SCAMP1, C9orf72, BOK, C6orf89, H4C14, PIP5K1A, GPR68, FGF9, KITLG, SNU13, FDXACB1, TAF11L12, PRKCB, RABGEF1, LOXL3, DRD2, NOP10, EIF4EBP2, EPHB2, HDAC9, HSPA1A, HRAS, LIMK1, DDX60, ERCC5, CD99L2, GAA, PQBP1, KCNE4, CEP250, STAR, NR1H4, SRGAP1, RGS7, PSD2, FRS3, EOMES, GJB3, KCND1, KAT2B, DET1, CLEC7A, COPS5, CASP12, DBN1, PGM5, FOXN2, RNF215, WFDC10B, TMEM64, FOXH1, CNBD2, VAX2, KIF5B, PDXK, FGF13, C2CD5, GRIN1, ERBB2, NRG1, GPR82, GSAP, SLC25A14, CA7, HMCN2, GINS1, PPL, RAB6A, MSLN, FOXJ3, NDUFA11, GRAP2, SOD2, WNT7B, OR4C5, DCAF12, HMGA2, MAD2L1BP, DRC7, STC1, IFIH1, P2RY1, ING4, SLC25A16, PARD6A, KREMEN2, ZNF703, HSPH1, NLGN1, LRRC17, MAPT, EPO, PFN1, SMARCD1, EBF2, RAB4A, PPARGC1A, SLC1A1, SEC22B, TBC1D10A, IFNG, ELOVL7, DOCK11, DLC1, PTGS2, NDUFV2, FXR1, PABPC3, PTPRO, SAP130, EDNRB, DZIP1L, CYRIA, CTSD, KCNJ2, IL33, H1-3, FHOD3, CXCR1, CORO1C, DMRTC1, VMP1, MARCHF1, EDN2, POLR3E, COL5A2, TNFSF18, VTN, CXCR6, CENPS, MBL2, FEZ1, MYD88, PIGM, AVP, SLC4A7, KLF10, CD9, PRKACA, SMAD3, UNC45A, BAG4, LARP4, CIMIP2C, KIAA0319, LAMB2, PTPRS, HIPK1, SLC8A2, PIK3R1, MED17, EIF3K, TMEM120B, DDX5, NPEPPS, PDE2A, LARP1, ZFP36, PARS2, TRPV4, HSF1, BANK1, SLC22A3, MIF, BBS4, MEAK7, MMP26, VPS11, OR4K1, CHRFAM7A, SFRP1, GHITM, NF2, RSPO3, MYLK3, GRN, TBC1D30, MYB, PRKCD, TBR1, MANSC4, JPH2, MAN2A1, GFI1B, SPTB, PIM3, CCNE1, TREX1, CDKN1C, LAT2, CTNNA1, RC3H1, SLITRK4, CLN3, COLEC11, DNAJC11, PTGER1, NUP133, INSR, PTBP1, GLRA3, CNP, HCRT, CYP19A1, RAB10, SLC17A8, IFNAR1, DUSP22, KCNK2, LIPA, PHLDB2, IRF4, NF1, FBH1, PRKAA1, LEPROT, JADE1, H4C8, SMO, NOP2, MTF1, ZBTB14, CD33, CPSF4L, SQSTM1, CDK18, MTUS1, CLCN3, CRB3, ICOSLG, CCAR2, SLC2A1, NCOA5, APOA4, PSME1, TESK2, CERT1, MAF, ITGB7, DUX4, CERS1, RPP25, HIF1A, SOX11, GATA4, RAB9A, SIRT4, SUPT6H, SCX, FZR1, OXCT1, CYP4F22, PRKAR2B, CDKL2, TUSC2, ENSA, DDX54, MTAP, RNASE7, DLGAP5, DNAJB6, PML, CELF4, TBP, MDFIC, SLAIN2, TRMT2A, TNFRSF11A, ST7L, ZNF207, LTA, TOX3, CUBN, CSNK2B, PEX19, PAIP2, UBE2Q1, TWSG1, SNIP1, SYNM, P2RX3, DMRT3, CBX3, NLRP6, RAG2, OR2W3, SEPTIN7, FZD7, PRPF3, DCST1, SLC1A6, IL12B, IL31RA, NLRP2, IL13RA2, RAB3GAP1, PSD3, SLC6A5, SRSF12, TMEM129, EPHB3, COL1A1, HMGCS2, VAMP2, CCL5, SEC31B, COP1, DIXDC1, SELP, HPD, F9, PDE4D, SYTL4, CD38, DERL1, PROX1, CD160, GABRG2, KIF4B, WDR11, SOX9, SLC17A4, NANOS2, KIF13B, NEUROD1, PDLIM5, LARP4B, DDO, CARTPT, OSR1, HAUS1, SRSF6, MMP17, CBARP, COCH, IFT88, DLD, PMEPA1, EXOSC7, HSD3B7, DNM3, MISP, GLI1, JAK2, IL1A, CACNG7, SPTA1, SPHK1, PCK1, TSPAN18, SND1, CEACAM1, IFNW1, POLDIP2, SPRY1, WWP2, CDT1, RNF169, FUT4, PPP1R2, PAK3, EHMT1, MECP2, NASP, SDS, INO80E, GNL1, KRT19, RB1CC1, FUT7, CYP1A2, CHI3L1, PPP2CA, MTMR9, CCNA2, SATB2, SLC39A14, CHRNA10, GDF1, LGALS3, METRNL, PA2G4, F2, EN1, CHRNA7, TRIM13, EMC7, CLTRN, DAB1, P3H1, NLGN4X, PLG, GRAMD2A, PAGR1, USP21, VCP, LRRC24, DHCR24, DDX3X, HOXB6, SASS6, CASP9, CSF3R, CXCL17, H3C7, SLAMF1, PRRT1, HECW2, CELA1, ZNF304, CCNF, IL27RA, SCT, RSPO1, KYNU, TLR2, IL27, COPS8, TSPY2, LCE3E, TBL1XR1, LAMA5, PTPRN, SH3GLB1, GRIK2, ITGA2, TWF1, CASTOR2, NIPAL2, DOC2B, KAT5, TSPAN8, CD4, NOP53, HMGCR, FMR1, MT-ND5, COL19A1, CENPN, CTLA4, MALSU1, PIK3CA, KCNS3, DEFB118, EGR3, CXCR4, TP53, SREBF1, NNAT, TNF, FURIN, SCIMP, LCP1, WDR62, NUP153, NGFR, PKD2, RIF1, NEFL, TSSK4, C1QTNF12, KCNC3, FGG, RAB14, DEFA1B, SLC4A3, FLT3, SLC15A2, LACRT, FBXO22, PTK2, CDH15, CTSS, RDX, CIB1, CCN3, RUBCNL, DIAPH1, PCID2, SEPTIN4, PTH, TLX2, PYCARD, ROBO1, PABPC4, DNAJA3, RB1, EIF3H, VSIG4, EIF3F, PRKCA, GPNMB, ITGB6, RAP1GDS1, KIF4A, EFNB2, DNAJC19, ZDHHC20, CKAP5, DRC2, CCL26, MYORG, NDUFS1, PSRC1, GRIN2B, TCIRG1, FAM193B, TIAM1, LIF, SETD4, GPX1, PLCXD1, SMC1A, CEP290, KCTD5, KIF14, CATSPERE, TBC1D3I, SMPDL3A, LBP, STUB1, UCHL5, PKD1L3, SNX10, PCGF5, MAST2, IGF2R, CDK5RAP3, SLC44A1, LIPC, PPIA, LRRFIP2, HOXA2, FPR2, SNCA, MTTP, KCNE3, PPP2R3C, RGN, IL1B, ELK1, NLRC3, KCNIP1, FCER1G, USP44, RUBCN, NR0B1, SYCP1, SYT4, EZH2, CD3E, LILRA2, FECH, RPS3, NKX2-5, VWC2, SLC2A2, KLHL22, HDAC2, MARK2, SULF1, HDAC6, TOP2A, NPC1, RNF34, LDLR, F12, NEDD4, KCNQ5, DAZ3, HADHB, XRCC2, DPF1, PRELID1, PPARD, HOXA1, SOX13, KCNC1, RBPMS2, FUT8, SNX25, FBXW11, RABGGTB, CACNG4, NEURL1, SMAD5, NPR1

Column: peerj-13-20467-s006.xlsx-c5_go_v2023_2_Hs_symbols-Unnamed_218
Genes (774): SLC9A8, PTEN, LOC102723407, NSD2, PLA2G10, PDE3A, EIF3L, CCDC66, XCL1, OAS1, CCNT1, RER1, CST11, PSME2, CHI3L2, GATA3, PSD4, WDR24, IL4, HIPK2, SEC23A, DMRTC1B, MIDN, USP7, IFT57, ST3GAL3, POLR3F, SOX2, E2F6, CSF1, CBX5, MCTS1, NMU, SACK1H, CUL4B, SHB, PRKCG, IL13RA2, CDK19, PKD2, CYP2C18, CDKN1B, GCC2, RNF168, TBXA2R, SPTBN1, BARHL2, SLC1A2, EPX, GRIN1, VSX1, CAST, MAP2K7, CRLF1, SLITRK5, SLC27A2, DLGAP3, SPHK2, FIGN, SYNE3, FUS, TIPE3, CNOT9, CCNE2, NDUFS2, JADE2, ITGB6, JAGN1, XPO5, MLPH, TNR, DNAJC1, HDAC5, SLC39A10, PPP1R26, FRMD7, ENO1, SECISBP2, KCNC4, SWAP70, YARS2, TERF1, REN, DCSTAMP, CCL24, IL1RAP, IL1RAPL2, FASLG, HAGH, PTPRC, PABPN1L, YAP1, GSK3B, TEK, FASTKD3, THBS1, PANK2, IL27RA, SLC2A4, CCN2, SULT1A1, HPS1, PENK, STARD4, IL3RA, CLDND1, GPC3, PICK1, CCNF, DDX3Y, GARS1, NSUN2, CPAP, RUVBL1, GSK3A, PAK5, RNF40, UFL1, ZDHHC21, TSKU, CACNG8, IRGM, ERBB2, MYO1D, CHRNA1, STOML2, RASSF5, FPR3, IRF8, RAC2, ERBB3, PCDH17, GTF2B, SLITRK6, MAGEA2B, PKDCC, CHRNA7, GATA1, PLCXD2, CD40LG, LGALS9, EDN2, SLC25A24, TLR3, SIN3A, EPHA6, FOXK1, PLA2G4C, IKBKB, KCNE5, COL8A2, PTH, DNAJC30, CBLIF, RDH10, SPIN1, ZBTB16, RPP30, CERS2, GHRHR, PTPN3, F2, RAB7A, SLC8B1, METTL3, TIAM1, CCNB1, MAPK8IP1, TUBB1, KCNK3, DISC1, TAF11L13, GPX4, NEO1, CDK6, FOXB1, P3H2, IGF1, CTSK, IL36R, SACM1L, H3-5, CCL3, MTTP, CLIC4, COLEC10, H4C15, CEACAM3, CFL1, PDCD1LG2, SMPDL3B, PPP3CB, KCNT1, BCAP31, CHMP4C, SLC22A5, FGF2, SLC30A8, ICAM1, LAG3, TMEM238L, CDKL5, TREM2, RPS3A, MT-ND6, NFATC4, PALB2, PRKCE, TNFRSF1A, MNAT1, NPC2, CASP3, VPS11, MYO3A, FLNA, SRGAP2, FXR1, RPA3, PRKCD, SPAG5, GRIN2C, HSP90AA1, EIPR1, MASTL, RADIL, MMP27, TUBG2, DMTN, LAMP1, NPTN, DDX55, DLG1, RAB5A, HAPLN3, WNT3A, DTX4, PTPRU, PRKAR2A, TBX18, FOXO4, NUP214, ATP1A2, HMGB1, SAG, CDC42, PLXNA1, PPARGC1B, KEAP1, CFAP46, ZMIZ1, NBN, RRM2, HPRT1, FOXJ2, NSL1, CTNNA2, TBC1D5, GABBR2, CYRIB, SLC8A3, OR1J2, TOPBP1, IL19, PUM2, FBXO27, LIF, HMGCS2, PTAFR, CUL5, UNC13A, NECAB2, CCN1, LETM1, GK2, TSPY10, HRH1, FLT4, CRBN, MAFB, FZD8, ITFG2, SMARCD2, HSP90AB1, EIF3I, MAP1A, SSB, KATNB1, WRAP73, HES1, KIFC1, EFNA1, KAT5, DOCK6, JPH3, SLC17A5, CSF2, GHITM, DEFB119, KIF15, TWF2, DLG4, NANOS3, MTHFD1, PIDD1, WIPI1, LDLRAD3, SLC10A4, LRRC32, OR4C6, OR2T35, CHUK, PTK2B, RAD51D, ENPP1, LACRT, CDKN2B, SOCS1, MEIS2, EDNRA, SRI, IL15, PDGFB, SMO, FXN, TYROBP, SLC6A6, CD177, COL27A1, NOP14, GUCA1ANB-GUCA1A, CRB1, LRRK1, EDN1, SRC, IFT74, PPP1CA, CEP85L, CATSPERZ, HOXB7, PI16, BAG5, F2R, VSIR, BTC, RFLNB, PPIF, ZNF580, SLC8A1, HAMP, EN2, NDUFV3, SNAPIN, CYP1B1, EXOSC8, CXCR3, RAB9B, FCGR2B, VPS25, WFDC11, PIGN, CORO1C, HECTD1, LILRB1, WNK1, GLP1R, DPF2, RBM15, LIN28A, FBXW5, FASTKD4, FBXO5, IL12A, TDP1, HIP1, SLC16A10, UBE2J1, HSPA1B, PRKACA, FNIP1, MYC, CDH16, LGI1, MAJIN, GRIN2A, SIRT6, ITGB8, GABRA5, GLRB, MARS2, FUT7, TWNK, EFCAB3, CIBAR1, CMAS, COL6A1, TNFSF11, NLRC4, ZFYVE1, EFNA5, SP7, RACGAP1, PFN1, EPHB1, FEN1, LIMA1, COPS3, KCNE4, DPH3, FSTL4, ST14, SLC22A4, SLC7A1, TNP1, CDKN2A, H1-4, GP5, SCAP, GLRA1, DIS3L, DENND2B, IFNG, TBX2, FKBP4, KRT8, TSSK6, CALCOCO2, KCNS1, MACF1, DUSP26, STAT1, DGCR8, FEZF2, VPS13B, STC2, SNRNP200, CHMP6, ROBO2, CCL18, IMPACT, LTF, DBNL, DERL2, CA4, HAUS2, IL13, DAB2IP, PRKD1, DEFA3, DDX3X, PIERCE1, N4BP1, PPIB, ELOVL5, IL2RB, FBLN1, CLASP1, TBC1D3K, LMO4, DAZ4, APOA5, IRF2BP1, EP300, SLC18A1, TRIAP1, EPS8, NLGN4Y, PML, IRF7, RAB11A, ETF1, ELAPOR2, GCH1, DSE, NDEL1, PSD3, LIPE, TRIB3, MRPL17, NR3C1, NEUROG1, MARK4, KNTC1, P2RX4, RC3H2, SLC60A2, OGT, CREG1, CYSLTR1, CD74, PDXDC1, EMC8, LAMTOR1, PAK4, RAB15, SLC5A6, SEMA5B, CCR7, E2F4, NPPC, FBXO2, RNF8, GRAPL, NBL1, SCARB2, NPR2, CEP290, SETD5, HINFP, INS, F11R, GPR83, RNF216, CLU, USP15, RAB4B, CACTIN, DECR1, TH, CCDC125, MLH1, PTPRN2, TNFRSF1B, PIK3R4, SANBR, TMEM106B, POLDIP2, CEMIP, CYFIP1, H3C8, SLC4A8, SRF, EPHA2, ITGA5, OXSR1, CHDH, SLC45A2, INTU, HOXB9, CENPO, ENY2, RETREG1, PLA2G1B, PELO, PDCD6, DCST2, TMSB4X, NOD1, PLIN5, GRK2, FAM76A, PTX3, PRPF31, FUT9, CHP2, H2AB2, PDPK1, COTL1, SYNPO, RANBP2, WNT10A, TMEM53, DRG1, NOS2, CAB39, SET, IGFBP3, GDF10, GABPA, CSPG4, FGF1, LMOD1, DNAJC15, LCE4A, PRKCI, SPTBN4, DIAPH3, TMEM64, POLB, EHMT2, OXCT2, GABRG3, CD34, CST3, SPCS1, NF2, TP53, KCND2, SERINC1, NR0B2, MMP19, EPHB4, SMC1B, HSPB1, MNDA, WASHC2C, LILRA5, EIF2AK1, NME2, PAPOLA, IRS1, TFR2, SAP30, CNR1, PYHIN1, SLC1A7, AVPR1A, LARP4B, CPN1, SOX4, SGSM2, RGS8, NIPAL3, MAPT, EFNB3, LCAT, SRSF5, SYT1, FADS1, KRI1, LTBP3, CASP14, ZSWIM7, GGCX, GHRH, TNF, MAP1B, MTOR, MED18, CYBA, XPO1, RAF1, DALRD3, SVBP, PRKCA, KMT2A, DVL1, CPLANE2, LRRC4B, LITAF, COLEC12, CACNG5, KLF13, SLC9A3, SLC15A3, MARCHF4, YOD1, TNFRSF13C, CLCN4, GLI2, PABPC4, CCN6, LACC1, DCN, SLC4A3, PITHD1, MGARP, C1QTNF3, KIFAP3, MYOZ1, FXR2, STAC2, SNX27, ITM2A, TCF4, RUFY4, SLC39A12, HLX, MAPKAPK5, MYOG, PCBD1, DOCK1, SMAD6, CHRNA4, SNAI1, LAMB1, CFTR, SULF2, GOLGA5, CXCR2, CENPX, MBOAT1, CD96, HDGFL2, DHCR7, DMRT1, TIAM2, SORD, MYBL1, TGFBR1, SELENOS, KIF18A, NDUFA12, SETMAR, PBRM1, HOMER1, H4C9, DMRTA1, PCDHGA2, CPSF6, SH2B1, NPLOC4, PHLPP2, NLGN1, CASP1, KITLG, DEFA1, IL6, SESN2, UNC45B, CTNNB1, PIK3R2, KIF14, SIAH3, BOLA1, HOXB8, GPR132, SUSD4, DLC1, C4A, PKD1L2, PARN, DUSP10, TRMT2B, PGR, GRB2, PTH1R, DRD4, PARK7, MME, DVL2, EIF3A, NEUROD1, YY1, NTF3, ROMO1, VAMP4, UNC5C, SDC1, KCNE2, CELF1, KCNJ8, EIF4G3, GJA3, TIPIN, TAF3, TGFA, GLMN, GINS4, KMT5A, KCNC1, FGFBP1, SNX19, SCIN, TSPY3, CXCL8, NUP153, COL11A1, TRIM14, STC1, KCNIP2, DNAJB6, IKBKG, SHLD1, CHMP4B, ERCC6, CD3E, PCGF6, PPP2R1A, OR4K13, PLA2G6, NEUROD2, PRKAG1, GPI, PDGFRB

Column: peerj-13-20467-s006.xlsx-c5_go_v2023_2_Hs_symbols-Unnamed_219
Genes (778): WFDC12, RAD52, YKT6, UGGT1, SEMA3A, PCBD2, VSX2, RNF8, PRDM14, TNFAIP6, ICOS, MDFIC, PDE4B, CT55, CDH1, TXK, RACGAP1, NOD2, CDKN1C, RPP38, DLG1, INHBB, IKBKE, CHRNA7, DMD, GTF2H2, RPS4X, NFE2, MAFF, EDNRB, CCNG1, CERS2, CD38, PDZD8, THG1L, ZNF207, ATP1A3, EEA1, PHACTR4, TRAF3IP2, EP300, GNAI2, FZD4, BOLA3, LTF, SERINC4, GOLGA6A, COL2A1, SLC22A5, CHIA, SF3B1, FXR1, NDUFS3, PECAM1, SPA17, NCOA2, ZDHHC22, STAC3, ITM2B, TNFRSF11A, MAPK3, C4B, FIGNL1, CHP1, PIK3R1, GRIN2D, MCAT, EPHA4, STRIT1, STIL, GPR84, EIF5A2, FLOT2, BBOX1, GJD4, OR2T4, PRAP1, NOP16, DUX4, KNL1, SLC7A10, GLRB, NSUN3, LCE5A, ZBTB16, ELOB, UNC13B, C3, SLC12A2, MBIP, IL2RA, FOXP1, RHOA, EMILIN1, TMSB4Y, DAG1, CCDC88A, LILRB1, DHDDS, LILRB4, MYO3B, DMPK, CALCR, MRE11, COL11A2, CYBA, SIL1, CACNG7, P2RX7, MPPE1, HMGB1, PVR, GJA4, CTNNB1, EXD1, SOBP, RACK1, DDX4, HRH1, NGF, SLC8B1, PRKD2, CEP290, CPSF7, CYP2C19, PDCD11, EID3, GATA4, P4HA1, EFCAB5, CNTD1, KIFC2, CLCN5, SF1, PDGFRB, IRS2, COLEC12, RAB17, MAVS, CRYGB, YIPF6, FOXN1, UBA2, PYURF, DNAJC19, GRB10, CYFIP2, CDON, PDE3B, DAZL, CALHM1, NUDT12, HOXD1, CLEC10A, TAF4, HAND2, FLCN, CYLD, SLC9B2, HAL, ENC1, FLNB, PRPF38A, TMED10, MAP2K1, SYK, CELF2, CCDC78, PRKCZ, RHBDF2, HIRA, MGAM, TXN2, PPP1R9B, EPHA7, IL15RA, PPP1R27, MASTL, PRKCE, NMUR1, RAB5B, IL4R, HAPLN4, KCNH2, FBXO3, CDC34, KCNT2, RAE1, USP9X, MMP2, FADD, LCMT1, FAM76B, CCL19, IL10, NOS1, GPI, E2F1, LDHB, GLYR1, HSP90AA1, USP17L2, SAP30L, IFT74, GAK, FCGR3A, CD46, MCF2, SPCS2, HBEGF, KAT7, FBLN2, DCDC1, PABPC4L, BAZ1B, TBC1D3L, TSPY2, CRIPT, RGS9, SLC9A4, RCN3, SLC10A7, ERBB3, WARS1, PRKAR2B, ENO1, RAB5A, NLGN2, KCNIP3, FBXW7, FZD5, RALA, EPHA5, DAB2IP, FGF1, PLXNA2, MAP3K10, SNAI2, DERL3, F3, COPS9, TRAF7, MPRIP, CNR2, SCX, PM20D2, TMEM108, HRURF, DDX56, IL6R, MED19, LMO3, FGF19, AWAT1, GTSE1, CTSH, NUP155, HELB, PFN2, DMRTC2, TNF, RNF217, CENATAC, SLC18A2, HNRNPR, DVL1, DECR2, LAMTOR5, SRFBP1, SUCLA2, OR4K14, CELSR1, HNRNPU, CCNB2, SRF, SPTBN2, MACIR, HRH2, TCF7L2, NR1D1, EIF3J, INA, SLIT2, YWHAZ, PCMTD1, JPH4, IGFBP5, PYY, SULT1B1, HSD11B1, FOXA2, RSPO1, EIF3L, LRP5, COX17, RPA1, CADM4, CEP295, RPL30, CCL26, PCK1, RBM22, CRP, EPN1, STK11, TRIM15, PRKN, TDO2, IRS1, PCDH8, IKZF3, RUVBL2, SLC4A4, TULP3, PF4, RPA4, HOXB8, CD109, GATA2, SQSTM1, PFKP, CHEK2, HAVCR1, SLC6A7, PRPH, LRRK2, PIM1, SIN3A, FBXO45, TRIO, EIF2AK2, PIK3R3, MKKS, ERBIN, THBS1, HMOX1, OSBPL7, CERS3, PPID, HPCA, NIPAL4, SOX10, MYOZ2, CD79A, PARP1, RELB, NRDC, MLST8, CERT1, CHRD, PIEZO1, LY96, PIWIL1, JAM2, CDH17, GHRL, DUSP10, DAPK3, H4C1, IRF2BPL, TIGAR, PINX1, WDPCP, TBC1D7, H4C16, OAS3, VPS72, LIMK2, PARN, PTPN3, EMC9, NUP58, CFTR, PTGDR, DAAM2, THBS4, GRIN2B, WSB1, KIF15, MYO5A, SMPD4, KLHL17, NDUFA13, IL15, INSR, KRT19, NFE2L2, XIAP, LGR6, KCND3, TMED9, TH, DAP, DHX9, PRKCD, CLASP2, POU4F2, SCFD1, CD180, SLC6A12, COLEC11, CLASP1, LRRN1, DMRTA2, CRB2, TNIK, KITLG, IGFBP4, SLC4A2, CCN2, LGALS3, KIFC1, FABP5, OR4D1, SEC23B, OR1J4, SNCA, PIF1, MT3, CYP26B1, SERP1, IRGM, SLC28A2, SOCS3, NR4A3, ERBB4, GCKR, GP9, PPP2R5A, TREX1, IL12A, LIN28B, MYBL2, TRIM21, LAMP2, PTH2R, XPOT, DOCK2, CST7, KCNS2, SLITRK6, IL13, TSPY4, TOM1, FATE1, PLEKHH2, FTO, EEF1A1, KCND1, DNAJC3, BTG1, ULBP1, SYNPO2, POLR3G, PTP4A1, SVEP1, SLC16A11, KRR1, SOX11, SASH3, H1-5, SRGAP3, DISC1, PKP1, NFATC4, PLCB1, ERCC6L2, DNM1L, VPS18, CERKL, MARK1, FCRL3, NPSR1, IL4I1, SLC8A2, PKP2, CIBAR2, CSF1R, NGFR, NACC2, LYN, TERF1, GPR15LG, PLCXD3, DEFA4, FSTL1, FGFBP3, DLG2, TNFRSF14, SGO1, LPCAT3, P2RX5, SLC15A4, PAK6, HEG1, CSF3, KLF4, PPP1CB, KIF26A, SMC2, ZNF703, CEACAM6, NBAS, SHLD2, PTPN4, RAB21, GSTA1, GIP, DEFA1B, CAT, SLC2A1, MOG, KDM4A, SLC4A9, TRMT44, SOX4, SUSD5, MUC2, FSCN1, TDP2, MEN1, HOXC10, RBBP6, RAB7A, SLC9A1, SCARB1, P2RX1, NR4A2, DEFB136, IVNS1ABP, SEMA6A, FGF13, CORO1A, TRPV4, KCNE5, CASP8AP2, DVL2, FOXK2, CENPP, LCP1, GSTO1, XPO4, FGL2, PRDX1, RUFY3, ITPK1, HSPA1A, PSD4, ZBTB17, DSEL, CUL3, MARCHF9, COA1, SLC5A5, CYB561, LIN7A, FUT7, SLC4A11, NRROS, STAU1, CASP8, CNR1, CCNB1, MMP28, GABRG2, KIF14, CHRNA10, NLRC5, C1QTNF5, ST3GAL4, SINHCAF, MRPL18, SERPINE1, CDKN2B, MAP1B, LARP6, DOCK7, CH25H, SETD6, IL7R, CYSLTR2, ZMIZ2, COMP, DLG5, SPAST, SYS1, PAF1, RAB9B, RNF207, CD9, APOB, PLA2G3, RAB11B, PAPOLB, FBF1, EGFR, GLI1, HSPA8, CLN3, RETN, PPARA, BCL10, GSK3B, HSPA2, PAFAH1B1, TOMM20, CCDC51, GDF11, PKD1L3, CBX8, LOC102724971, TENT4A, CXCR4, KCNC2, EHD1, NECAB3, SS18L1, UBE2C, SUGT1, VAPA, PRKCI, DDOST, CDK7, SLC2A8, CPAP, RABL2A, JADE3, POU4F1, DPF3, KCNK4, LDAF1, CPA3, LAMC1, CCN3, KIF16B, FAU, SLC7A11, SLC10A5, NEUROD6, SLC11A1, PDPK1, TERF2, CX3CL1, PSME3, HMGB2, NAGK, THBS3, DHX15, KIF9, SYNJ2BP, FYN, TNFSF18, USP13, IQCB1, HACD3, EGFL6, F2RL1, NFYB, PTPN1, CIB1, IL12B, NCKAP1L, STC1, GLI3, WNT5A, EFEMP2, HPS4, CABP1, MTHFD2L, PCDHGA3, CYP21A2, SHH, LMOD2, CNKSR3, LIMD1, SLC6A3, DRD2, CCNT2, USH1C, FOXD1, ITGA6, PKD2L1, TBXAS1, GCLC, LDLRAP1, CHMP5, TGFBR2, GLRA2, SMARCE1, WNT10B, CD44, H2AB3, DCP1A, IL20RA, TNFSF10, NTRK1, ITM2C, SLC17A6, HES5, SNX29, KCNF1, FYB1, PAK5, MUC4, STK4, LETMD1, GRM2, RABGEF1, IL33, RGCC, ENTREP1, SDF4, GFRA1, CDK2, PRKCB, TAF11L14, LPL, VPS16, DNA2, DMKN, NCAPG2, SORL1, EIF3M, HDAC6, RAF1, PLA2G2A, CASP2, TMEM258, SMAD7, SLC22A1, VTCN1, SCARB2, GABRR1, TLR2, MDK, GABRP, NSMCE1, IL13RA1, DRD5, SRSF6, CAV1, CTPS1, NR0B2, RBMX2, MYRF, IL33R, DDB1, CCL3L1, FADS2, CUL5, NFIA, GART, CFAP47, LAMP1, GHRHR, PIGO, CCNI, SPINK1, GLRX2, ERCC2, KLF2, EFNA5, GRIN2A, TLR4, FGF20, IFNLR1, EPHB2, EXOSC9, MFHAS1, TWIST1, SOCS2, IL1RN, DNAJC13, GATA1, NOM1, CRBN, HAUS3, PRKAR1A

Column: peerj-13-20467-s006.xlsx-c5_go_v2023_2_Hs_symbols-Unnamed_220
Genes (770): NFYC, ERCC8, RAD54B, STAT3, GJA1, TPBG, PIWIL2, SCARF1, OR2T5, LIN7B, GDAP1, DESI1, SGO2, NOS2, HSP90AB1, TIAM1, RAB1A, KCNS3, RANGRF, H1-6, IL6, PLXNA3, DLG1, BBS10, EIF2AK3, CTNND2, CACNG8, GRIN3A, AWAT2, MLXIPL, NOP2, FBXO31, DVL3, HNRNPA1, TRIM21, EPN2, DEGS1, KDM1A, EGR1, ZDHHC21, ENTR1, DMRTB1, RGPD1, SLC9A5, EFNA1, PASD1, HSPA1B, WSB2, MICA, CAV1, GABRQ, CXCL10, CLDN11, KAT2A, SLC6A8, MRTFA, E2F6, PAX6, CELF3, TGFB1, CLCN6, YBX1, FUZ, GIPR, SCUBE3, HRAS, CDKN2C, EIF3K, ENO2, NIN, EQTN, DLGAP5, PCCA, RABL3, PRKCQ, TNFSF11, NSUN4, MARK2, EFCAB6, TAF11L2, PPP2R5D, FANCD2, DNPH1, RPA2, IL2, KLHDC1, RPL38, THSD1, H4C2, CUBN, PRKAR2A, PLD1, HDAC3, ELOC, TAFA4, SIRT4, CRYGD, NEDD9, P2RX2, CHRNA7, DPPA3, DSG1, STARD13, KCNU1, EPHA8, JAK2, GMNN, TENM1, HUS1, USH2A, DRD3, SYK, GRIN2B, VPS35, TLR6, CDK8, CROCC, PELI1, PSAP, CABP2, DDX41, TLR4, ILK, LITAF, RALBP1, NAPEPLD, APOBEC1, FBLN5, CCL1, GOLGA6B, EGLN2, CCL3, DOCK8, GABRR2, PLA2G2C, KNSTRN, CHMP4C, CITED2, PRKD1, CYP2C8, CXCL12, NFE2L2, GSTM1, SLC8B1, FGF21, SPHK2, FOXL1, ZDHHC23, PHB2, IL15, CCL2, DMTN, PIP5K1A, NDUFS4, CALM1, OPRM1, SLC22A6, CCNY, NOTCH1, DEFA5, PFN3, TSPY8, DEFA3, VEGFA, CD47, PPP2CA, FKBP1B, NDUFA2, GALNT2, EXD2, COL2A1, ECH1, TWIST1, SRSF9, PRKN, MTURN, VBP1, PELP1, CCL3L3, DNM3, GRB2, CCNA2, SUV39H1, CUL7, PEF1, SPEF1, GPER1, GDF15, SH3RF2, SNAP23, DUSP22, TRMT5, HRH3, PTEN, RYK, CHD7, SLC6A3, LCE6A, TIRAP, TNN, NUP98, ARB2A, HTR1A, HDGF, RHOA, PCDHB13, CYP26A1, OR4D10, OR2Y1, PCDHGA4, PTPN5, IRS2, DDX59, NUDT2, GSN, SLC7A1, NHLRC1, SEMA6B, SEC24A, GAD1, DPP4, KMT2E, SLC16A1, TNFRSF17, TNFRSF11A, WEE1, EIF4A1, PIGP, CES1, KIF14, PLS1, COLEC12, USP9Y, CDH11, BCL2, SERPINA12, SLC5A1, PIK3C2A, RPL39, FABP4, MRNIP, ITGB4, CENATAC, TEFM, LEP, CPB2, FIGNL2, SMC1A, FZD9, CSMD1, FBXW11, ATP1A4, WASHC1, PITPNM1, DLG3, SMAD4, CSDC2, CRYBA1, TAMALIN, THRA, NCOA1, MEI4, KLHL2, RBCK1, CHP2, MMP20, KCND2, MCCC1, PAPOLG, DCAF1, COX7B2, CD46, DMTF1, LRRN3, FGF13, CA2, CLASP2, OR1K1, NR1D1, PLD6, SELENOI, FLRT1, MAD1L1, STK3, SNCA, IL12B, MAFG, SLC39A14, FRG1, CYB561, SETD7, FXR2, TTC8, SUMO1, SHLD3, RETSAT, HMGN3, CYB5R1, NTSR1, CLXN, IHH, DAB1, SLC15A2, EPGN, LRRK2, NEUROG1, CASR, USP6NL, GATA5, CFAP54, KCNG1, FSCN3, ELL3, SOCS3, STC1, ROBO1, OTOP1, MAP2K3, FAIM, TOMM20L, GMCL1, HOXB9, CRCP, PPP1R2B, SMC3, CR1, CHRNA2, GATA2, ZIC3, F7, SIRT2, MYC, ENTPD5, SPP1, DICER1, PRDX1, TERF2IP, PAIP1, C2CD2L, KPNA1, PRNP, PKD2, PLCZ1, HSP90AA1, ENG, ITCH, PRC1, GAB1, MMP3, GHSR, RAG2, P4HA2, EED, CDH2, PFKL, DLL1, PRKCB, PRMT2, SOD1, DAPK3, TPX2, DAGLA, LDAF1, RNF220, GRB14, MRPL19, UNC13C, CEACAM8, NFIB, HTR2B, EEF1A2, CASP3, MAP3K11, TBC1D8, FCHSD1, MAP2K6, RIPK1, THG1L, FECH, CD79B, CCN4, KRT8, MLST8, NBDY, USP14, MECP2, SLC16A12, SCYL1, OR4K15, SERINC5, TAF4B, NUP188, TECR, PKP3, GLI4, MIP, ITGB1BP1, NPC1, SLC46A2, NIBAN2, MDK, PANX1, CD151, SUCLG1, STAT5B, DHX33, GRM7, LYN, SLC34A1, FN1, NMUR2, CENPQ, MEN1, DHX9, DHH, DYNC1H1, EOMES, PDE4D, RPP40, IL4R, CNST, JSRP1, COL18A1, HSPB1, CHIT1, SHPK, SPACA3, SMURF1, SLC10A6, RAC1, DDX5, PLEKHA8, FMNL2, MS4A1, CSH1, KCNJ11, CDK20, DNAJC27, PRKCZ, HOXA7, GABARAP, CHMP6, MTF1, TPD52L1, HAO1, SPHK1, CHFR, CEP120, SLC7A11, ICOSLG, PTHLH, SOSTDC1, NTRK2, MAP3K7, CERS4, CCAR2, HELQ, CALCR, HOXC11, CD1D, VPS25, FYB2, MYOC, ITM2C, COL3A1, TBXA2R, YOD1, FGFR1, MATR3, FCHO1, PDCD1LG2, FBXL5, POLR3H, NCOR1, QRSL1, DNAJC30, NR1H3, SIRT1, DRC9, CASP9, TRIM24, EGFLAM, FAIM2, IGFBP6, SOX2, BCAT1, NR1H4, NSMCE2, LYPD6, CILK1, IL4, EGF, NSUN5, PTP4A2, EIF4A3, TENT4B, CTDP1, FGF2, CD19, ITFG2, SLC8A3, KCNH1, FTSJ1, CCND1, RABL2B, MCUB, MAP1LC3A, PIK3R4, TNK2, MYOG, IRS4, PTPRC, FERMT2, SUFU, SOX18, IL15RA, NCSTN, ZEB1, METTL3, GLRA3, CDH10, JMY, TYRO3, GHRL, PTH, OPRD1, GJA5, TBC1D4, IKZF5, MTHFR, LSM10, HPN, NLGN4X, LDHC, KLHL22, DCDC2, HABP4, PON1, KCNK5, SLC4A8, NAGLU, PCK2, TOM1L1, KTI12, KCNC3, SPCS3, KIFC2, TOPORS, PAFAH1B2, PFN1, LPAR1, RABGEF1, GPR183, LRAT, PLD3, MBTPS1, LHX1, HES1, KLHL25, PRKX, DBX1, IRGM, WFDC13, CPTP, PARP14, PLEC, GTF2H2C, RRM1, CDC42, LDAH, CUL3, SMAD1, DNAJC5, TREM2, SFTPA1, TNF, SFRP1, PSMD10, HSPD1, PSEN1, RBMS3, NANOS3, IL7, PPP1CC, IL12A, ZNF451, RAB8B, HLX, PRKDC, CLEC12B, LBP, RECK, MREG, DCP1B, RPS3, NPTN, BPHL, CXCR5, CREB1, FZD10, CALHM2, FLII, HAUS4, CAVIN1, SNAP25, FOXO4, PAK6, CCDC88A, GSTO2, TMEM163, CCNG2, DONSON, RCC2, LILRB2, PABPC5, LIMD1, SIRPA, TNFSF12, KIF16B, PKLR, DDO, LIMK1, SEMA4A, PRPF38B, SLC22A11, HACE1, NFKB1, CETN1, P2RX6, SCOC, NRP1, SULT1E1, HDAC1, TIGAR, CHAC1, LHCGR, CHRNA9, UGGT2, CD70, EPN1, IL5RA, LAMP3, EHD2, GPR85, RHOG, PIK3CA, ZBTB18, VPS18, CDS1, CFAP418, RAB18, TRIM39, BTG2, GCDH, CGA, PPARA, EREG, E2F1, PKD1, EPHA7, DAP3, KIF17, MED20, TUB, TUBB2B, SLC18A3, SYNPO2L, CPE, SLC2A1, INS, SELENOM, CCL19, FOXG1, JAM3, DARS2, H4C11, TPH1, HSD17B12, GRIN2C, LMOD3, CYP27B1, COA3, CRB3, WNT11, CORO1A, IL36R, KLHDC3, LSR, PTGDS, SOX10, XCL1, C4BPA, ULBP2, ERBB4, RALB, CPA1, SLC6A13, LARP7, DEFB4A, WDR36, GOLGA4, IL17A, USP44, MYADM, HESX1, HSD17B11, JAK1, DMPK, CCNB3, FBXW8, IGF1, GATA3, PABIR1, STAU2, MMP14, MGAT1, PARP9, PDCD6, SOX6, SLC9A1, TACR1, CPEB1, SOX11, CYBB, MAP2K2, KLHL14, CDKN2A, RHOBTB3, LRPPRC, NR1H2, PIK3CB, TXNIP, SNX3, ERCC3, HAVCR2, KCNIP4, CTSC, RAB11FIP1, IL2RG, TMEM259, IL9, LIN7A, TMBIM1, RSPO2, ERN1, GCLM, SLC17A7, STRC, ST3GAL5, POU4F2, EIF6, PRDX2, SPTBN4, LIG3, GJE1, RPS4Y1, CENPE, PRKCD, IL13RA2, TMED2, FOXH1, WNT1, NLRP12, WBP2, STAT1, RAD21, CYP19A1, HASPIN, TYSND1, GLRX3
